Paper: PMC7480059
Gene lists read by software from the paper's tables and supplementary files (Rummagene). Names were converted to human gene symbols, whatever the organism studied; row order is not kept.

Column: nihpp-2020.08.31.20169946.nxml--Unnamed_0; nihpp-2020.08.31.20169946.nxml--Unnamed_1; nihpp-2020.08.31.20169946.nxml--Gene; 95261-2020.08.31.20169946-3.xlsx-Table_S1-Table_S1_Influence_of_sex_on_COVID-19_related_genes_in_matched_nasal_and_bronchial_brushes; 95261-2020.08.31.20169946-3.xlsx-Table_S2-Table_S2_influence_of_age_on_COVID-19_related_genes_in_matched_nasal_and_bronchial_brushes; and 4 more
Caption: irrespective of smoking status, while BSG and FURIN were increased (p=0.012 and p=0.046, respectively, **Table 7**)  Influence of ICS+/−LABA on expression of COVID related genes in bronchial biopsiesGeneACE2TMPRSS2CTSL1BSGFURINNRP1
Genes (6): ACE2, BSG, CTSL, FURIN, NRP1, TMPRSS2

Column: 95261-2020.08.31.20169946-3.xlsx-Table_S6-Unnamed_1
Caption: We acknowledge the contribution of the whole U BIOPRED team as listed in the **Appendix S1**
Genes (5): BSG, CTSL, FURIN, NRP1, TMPRSS2
